Paper: PMC12195285
Gene lists read by software from the paper's tables and supplementary files (Rummagene). Names were converted to human gene symbols, whatever the organism studied; row order is not kept.

Column: metabolites-15-00396.nxml-Table_3-Gene_Symbol
Genes (19): AHSG AMBP AOC3 APOB APOH AZGP1 C1R C1S C6 CLU F5 HBA1 HBB HBD IGH KLKB1 MGAM2 SERPINA5 VTN
